Paper: PMC12119994 (part 2 of 3)
Source: Rummagene, which extracts columns of genes from supplementary tables. Genes are given as human symbols even where the study used another organism, and not in the table's order.

Column: 41598_2025_910_MOESM1_ESM.xlsx-Additional_file_1_Active_Compon-Unnamed_6
Genes (2036): A2ML1, AADAC, AADACL2, AADACL3, AADACL4, AAGAB, ABAT, ABCA1, ABCA6, ABCB1, ABCB11, ABCC2, ABCC3, ABCC4, ABCF2, ABCF3, ABCG1, ABCG2, ABCG5, ABCG8, ABHD15, ABI1, ABL1, ACAA2, ACACA, ACADM, ACE, ACE2, ACHE, ACKR3, ACLY, ACOT11, ACOT12, ACOX1, ACP3, ACR, ACSF3, ACSL1, ACSL4, ACTA1, ACTA2, ACTB, ACTBL2, ACTC1, ACTG1, ACTG2, ACTL6A, ACTL6B, ACTL7A, ACTL7B, ACTL8, ACTL9, ACTR10, ACTR1A, ACTR1B, ACTR2, ACTR3, ACTR3B, ACTR3C, ACTR8, ACTRT1, ACTRT2, ACTRT3, ACVRL1, ADA, ADA2, ADAM22, ADAM23, ADAMTS4, ADAR, ADARB1, ADARB2, ADCYAP1, ADGRD1, ADGRD2, ADGRE1, ADGRE2, ADGRE3, ADGRF1, ADGRF3, ADGRF4, ADGRF5, ADGRG2, ADGRG3, ADGRG4, ADGRG5, ADGRG6, ADGRG7, ADGRL1, ADGRL2, ADGRL3, ADGRL4, ADH1A, ADH7, ADIPOR1, ADIPOR2, ADK, ADORA1, ADORA2B, ADRA1A, ADRA1B, ADRA1D, ADRA2A, ADRA2B, ADRA2C, ADRB1, ADRB2, ADRB3, AFMID, AFTPH, AGA, AGBL1, AGBL3, AGBL4, AGBL5, AGER, AGT, AGTPBP1, AGTR1, AGTR2, AGTRAP, AGXT2, AHCY, AHCYL1, AHR, AHSA1, AIMP1, AKR1B1, AKR1B10, AKR1C1, AKR1C2, AKR1C3, AKT1, ALAD, ALAS1, ALAS2, ALB, ALDH1A1, ALDH1A3, ALDH2, ALDH3A1, ALDH9A1, ALG9, ALOX5, ALPI, ALPL, ALPP, AMBP, AMD1, AMH, AMIGO1, AMOTL1, AMPD1, AMPD2, AMPD3, AMT, AMY1A, AMY1C, AMY2A, AMY2B, AMZ1, AMZ2, ANGPT1, ANGPTL7, ANKRD11, ANKRD17, ANTXR2, ANXA11, AP3D1, APAF1, API5, APLNR, APOB, APOE, APOH, APOM, APP, AQP4, ARC, AREG, ARF1, ARF4, ARHGAP17, ARHGAP5, ARID4A, ARNT2, ASIC1, ASIC2, ASIC3, ASIC4, ASIC5, ASL, ASRGL1, ATAD3A, ATF3, ATF6, ATF7IP, ATG3, ATG5, ATG7, ATM, ATMIN, ATP5F1B, ATP6V1B1, ATP6V1B2, ATP8A1, ATP8A2, ATP9B, ATRNL1, AUH, AURKA, AVPR1A, AXIN2, AZIN1, AZU1, B2M, BACE1, BAD, BAK1, BAX, BBC3, BCAM, BCAP29, BCHE, BCKDHA, BCL2, BCL2A1, BCL2L1, BCL2L11, BCL2L2, BCO1, BDH2, BDKRB1, BDNF, BET1, BHMT, BIRC3, BIRC5, BLZF1, BMAL1, BMAL2, BMP10, BMP15, BMP2, BMP3, BMP4, BMP5, BMP6, BMP7, BMP8A, BMP8B, BMPR2, BNIP1, BOK, BRCA1, BRCA2, BRSK1, BRSK2, BSG, BTG2, BTK, BTRC, C1QTNF5, C1RL, C1S, C2, C3, C3AR1, C4A, C4B, C4BPB, C5, C5AR1, C8G, CA13, CA2, CACNA1A, CACNA1B, CACNA1D, CACNA1F, CACNA1G, CACNA1S, CAD, CALCA, CALCRL, CAMP, CASP1, CASP3, CASP4, CASP7, CASP8, CASP9, CASQ1, CASQ2, CAT, CATSPER1, CAV1, CBR1, CBR3, CBR4, CCDC34, CCK, CCL17, CCL19, CCL2, CCL20, CCL21, CCL22, CCL25, CCL26, CCL27, CCL28, CCNA2, CCNB1, CCND1, CCND2, CCND3, CCNE1, CCNE2, CCR1, CCR10, CCR2, CCR3, CCR4, CCR5, CCR6, CCR7, CCR8, CCR9, CD14, CD1D, CD1E, CD2, CD207, CD209, CD274, CD28, CD320, CD33, CD34, CD36, CD4, CD40, CD40LG, CD68, CD69, CD79A, CD79B, CD80, CD86, CDC123, CDC25A, CDC25B, CDC42, CDH1, CDH11, CDH23, CDK1, CDK2, CDK4, CDK6, CDK7, CDKN1A, CDKN2A, CDKN3, CDX1, CDX2, CEBPB, CEL, CELA1, CELA2A, CELA2B, CELA3A, CELA3B, CERS1, CERS2, CERS3, CERS4, CERS5, CERS6, CES1, CES2, CETP, CFB, CFD, CFI, CFLAR, CFTR, CGB3, CHAMP1, CHDH, CHEK1, CHEK2, CHGA, CHGB, CHI3L1, CHI3L2, CHIA, CHIT1, CHKB, CHRFAM7A, CHRM1, CHRM2, CHRM3, CHRNA1, CHRNA10, CHRNA2, CHRNA3, CHRNA4, CHRNA5, CHRNA6, CHRNA7, CHRNA9, CHRNB1, CHRNB2, CHRNB3, CHRNB4, CHRND, CHRNE, CHRNG, CHUK, CIT, CITED1, CKS2, CLCF1, CLCN1, CLCN2, CLCN3, CLCN4, CLCN5, CLCN6, CLCN7, CLCNKA, CLCNKB, CLDN1, CLDN4, CLDN5, CLEC2B, CLEC4A, CLIC4, CLSTN1, CMA1, CMBL, CNN3, CNOT2, CNR1, CNR2, COL11A2, COL1A1, COL2A1, COL3A1, COL7A1, COLEC11, COPS3, COPS5, CORIN, CORO1C, CORO7-PAM16, CP, CPA1, CPA2, CPA3, CPA4, CPA6, CPB1, CPB2, CPO, CPSF2, CPSF3, CREB1, CREBZF, CREM, CRHR2, CRIM1, CRIP1, CRK, CRP, CRTC2, CRYZ, CS, CSF2, CSF2RA, CSF3, CST4, CTBP1, CTDSP1, CTHRC1, CTLA4, CTNNB1, CTRB1, CTRB2, CTRC, CTRL, CTSD, CTSG, CTSL, CUBN, CUL5, CX3CL1, CX3CR1, CXCL1, CXCL10, CXCL11, CXCL12, CXCL13, CXCL16, CXCL2, CXCL5, CXCL6, CXCL8, CXCL9, CXCR1, CXCR2, CXCR3, CXCR5, CXCR6, CYB5R2, CYBB, CYC1, CYLC2, CYP11A1, CYP11B1, CYP17A1, CYP19A1, CYP1A1, CYP1A2, CYP1B1, CYP27A1, CYP27B1, CYP2A13, CYP2A6, CYP2C9, CYP2D6, CYP3A4, CYP4A11, CYP4A22, CYP4B1, CYP7A1, CYTH3, DAG1, DAXX, DCAF5, DCLK1, DCLRE1A, DCLRE1B, DCLRE1C, DCT, DCXR, DDAH1, DDC, DDIT4, DDX21, DDX3Y, DDX5, DECR1, DECR2, DEFB104A, DFFB, DGAT2, DGKD, DHCR24, DHRS1, DHRS12, DHRS13, DHRS2, DHRS4, DHRS4L2, DHRS7B, DHRS7C, DHRSX, DHX38, DIMT1, DIO1, DIP2B, DIP2C, DIXDC1, DKC1, DKK2, DLGAP5, DMBT1, DMC1, DMKN, DMPK, DMTN, DNA2, DNAJB4, DNAJC15, DNM1L, DNMT1, DNMT3A, DNMT3B, DNPEP, DOK4, DPEP1, DPEP3, DPM1, DPP4, DRD1, DRD3, DUOX2, DUSP10, DUSP3, DUSP8, DYNLRB1, DYRK2, E2F1, E2F2, E2F4, E2F6, EAF2, EBF1, EBF2, EBF3, EBF4, ECE1, ECE2, ECEL1, ECI1, ECM1, EDN1, EDRF1, EEFSEC, EEIG2, EGF, EGFLAM, EGFR, EGLN1, EGR1, EHHADH, EI24, EIF1, EIF2A, EIF2B4, EIF2S1, EIF4G2, EIF6, ELANE, ELF3, ELK1, ELL, ELN, EMB, ENG, ENO1, ENO2, ENO3, ENO4, ENOX2, ENPEP, ENPP2, ENPP4, ENPP6, ENPP7, EP300, EPAS1, EPHA1, EPHB1, EPHX1, EPO, ERBB2, ERBB3, ERCC1, ERCC2, ERRFI1, ESR1, ESR2, ESRRA, ETNK2, ETS1, EVA1C, EYS, F10, F11, F12, F13A1, F3, F7, F9, FABP1, FABP4, FADD, FAM111B, FAM20A, FAM20B, FANCL, FAS, FASN, FBLN5, FBN3, FBP2, FBXO44, FBXO6, FBXO9, FCAR, FCER1A, FCER2, FCGR2B, FDPS, FDX1, FECH, FEN1, FGD4, FGF2, FGF7, FGFR2, FICD, FKBP14, FLT1, FLT4, FN1, FOLR2, FOS, FOSL2, FOXC2, FOXO1, FOXO3, FOXP3, FPR1, FPR3, FRZB, FSHR, FST, FTL, FTMT, FUCA1, FUCA2, FURIN, FUS, FYN, FYTTD1, FZD1, FZD10, FZD2, FZD3, FZD4, FZD5, FZD6, FZD7, FZD8, FZD9, G3BP1, G6PC1, G6PD, GAB1, GABARAP, GABRA1, GABRB2, GABRB3, GABRD, GABRP, GABRR2, GADD45G, GAL, GALE, GALM, GALNS, GALNT15, GALNT17, GALNT18, GALNT4, GALNT5, GALNT6, GALNT8, GALNT9, GALNTL5, GALNTL6, GALR1, GALR2, GALR3, GALT, GAP43, GAPDH, GATM, GBA2, GBF1, GCG, GCH1, GCK, GCLC, GCLM, GCSH, GDF10, GDF11, GDF3, GDF5, GDF6, GDF7, GDF9, GDNF, GDPD1, GDPD2, GDPD4, GDPD5, GFPT1, GFPT2, GFRA2, GFRA3, GGT5, GHRL, GIT2, GJA1, GJB1, GJB2, GLA, GLB1, GLB1L, GLB1L2, GLP1R, GLS2, GLTP, GLUL, GLYAT, GLYATL1, GMPS, GNAI1, GNAI2, GNAI3, GNAT3, GNMT, GNRH1, GNRHR, GOLGA5, GPCPD1, GPER1, GPHN, GPR142, GPR17, GPR18, GPR55, GPT, GPX1, GPX3, GRIA2, GRIN1, GRIN2A, GRIN2D, GRIN3A, GRINA, GRM1, GRM2, GRM3, GRM4, GRM5, GRM6, GRM7, GRM8, GSK3B, GSPT1, GSR, GSS, GSTA1, GSTA2, GSTA5, GSTM1, GSTM2, GSTM4, GSTP1, GTF2B, GTF2E2, GTF2H2, GUSB, GYPB, GZMA, GZMB, GZMH, GZMK, GZMM, H6PD, HABP2, HADHB, HAS2, HBEGF, HCAR2, HCAR3, HCK, HCRT, HDC, HDGF, HDHD2, HDHD5, HEATR5B, HEBP1, HEPH, HEPHL1, HERC5, HGF, HGFAC, HGS, HHIP, HIF1A, HIF3A, HIRA, HK1, HK2, HLA-A, HLA-B, HLA-C, HLA-F, HLA-G, HLCS, HMGA1, HMGCR, HMGN2, HMOX1, HNRNPA3, HNRNPD, HNRNPU, HOMER2, HOXA1, HP, HPGD, HPGDS, HPN, HPR, HR, HRH3, HRH4, HS3ST3A1, HSD11B1, HSD11B1L, HSD17B1, HSD17B10, HSD17B11, HSD17B13, HSD17B14, HSD17B7, HSD17B8, HSDL2, HSF1, HSP90AB1, HSPA5, HSPA6, HSPB1, HSPH1, HTATIP2, HTR1A, HTR1B, HTR1E, HTR1F, HTR3A, HTR3B, HTR3C, HTR3D, HTR3E, HTR5A, HTR7, HUS1, IAPP, ICAM1, IFI27, IFI30, IFI44L, IFNA2, IFNAR2, IFNB1, IFNG, IGF1, IGF1R, IGF2, IGF2R, IGFBP3, IGFN1, IGHMBP2, IGSF22, IKBKB, IL10, IL10RA, IL12A, IL12B, IL13, IL16, IL17A, IL17B, IL17C, IL17F, IL18, IL1A, IL1B, IL1R2, IL2, IL21, IL21R, IL2RG, IL33R, IL34, IL4, IL5, IL6, IL7R, IL9, IMMP2L, IMPDH2, ING4, INHBB, INHBC, INS, INSIG1, INSM1, INSR, INTS11, INTS9, IPCEF1, IPO13, IPO7, IPPK, IREB2, IRF1, IRF3, IRGM, IRS1, ISYNA1, ITGA11, ITGA2B, ITGA5, ITGB1, ITGB2, ITPA, IVL, IZUMO1R, JAK1, JAK2, JAM3, JAML, JCHAIN, JUN, JUNB, JUND, KATNA1, KCNA4, KCNA5, KCNE1, KCNH1, KCNK1, KCNK10, KCNK2, KCNN4, KCNQ1, KCTD20, KDR, KEL, KHDRBS1, KHSRP, KIT, KL, KLF10, KLHL1, KLK1, KLK10, KLK11, KLK12, KLK13, KLK14, KLK15, KLK2, KLK3, KLK4, KLK5, KLK6, KLK7, KLK8, KLK9, KLKB1, KLRC1, KLRC3, KLRK1, KPNA2, KPNA5, KPNA6, KPNA7, KRT5, L3MBTL1, LAMA1, LAMA2, LAMA5, LAMB3, LAMC1, LCAT, LCMT1, LCP2, LCT, LDLR, LEFTY1, LEFTY2, LEMD2, LEMD3, LGALS1, LGALS12, LGALS13, LGALS14, LGALS16, LGALS4, LGALS9B, LGALS9C, LGR5, LGSN, LHFPL6, LHPP, LIPT2, LMCD1, LPA, LPAR1, LPAR2, LPAR3, LPAR5, LPL, LRP12, LRRFIP1, LTA4H, LTC4S, LTF, LY96, LYZ, MAD2L1BP, MAFF, MAFG, MAFK, MAN2A1, MAN2B1, MAOA, MAOB, MAP1A, MAP1B, MAP1LC3C, MAP2, MAP2K1, MAP2K4, MAP3K11, MAP3K14, MAP3K20, MAP3K5, MAPDA, MAPK1, MAPK10, MAPK12, MAPK13, MAPK14, MAPK3, MAPK8, MAPK8IP1, MAPK9, MARCO, MARK1, MARK2, MARK3, MARK4, MARS2, MASP1, MASP2, MAT2A, MAT2B, MBTPS1, MC1R, MCHR1, MCHR2, MCL1, MCTP1, MCTS1, MDM2, ME1, MEF2C, MEGF9, MELK, MELTF, MET, METAP2, MFGE8, MFRP, MFSD1, MGAM, MGST1, MLH3, MMD, MME, MMEL1, MMP1, MMP14, MMP2, MMP3, MMP8, MMP9, MPO, MR1, MRE11, MRPL35, MS4A7, MSH3, MSI1, MSR1, MST1, MT1E, MT1X, MTA3, MTERF1, MTNR1A, MTNR1B, MTOR, MTPN, MTRR, MTTP, MUC1, MUTYH, MVK, MYBBP1A, MYC, MYD88, MYLK, MYOD1, MZT1, N4BP2, NAE1, NAGA, NALCN, NANOG, NASP, NAT1, NAT10, NBN, NCBP1, NCF1, NCOA1, NCOA2, NDOR1, NDUFS1, NDUFS8, NECAP2, NECTIN1, NECTIN3, NEIL1, NEIL2, NFATC1, NFATC3, NFE2L2, NFIL3, NFIX, NFKB1, NFKBIA, NFS1, NGF, NKX2-5, NKX3-1, NLGN4X, NMNAT1, NMNAT2, NMNAT3, NMS, NMUR1, NMUR2, NOD1, NODAL, NOS1, NOS2, NOS3, NOTCH1, NOX1, NOX3, NOX4, NPB, NPBWR2, NPC1, NPEPPS, NPHS1, NPTN, NPW, NPY, NPY1R, NPY2R, NPY4R2, NPY5R, NQO1, NQO2, NR1H2, NR1H3, NR1H4, NR1I2, NR1I3, NR2C2, NR3C1, NR3C2, NR5A1, NRG2, NSG1, NT5C1B, NT5E, NTF3, NTRK1, NTRK2, NUDT10, NUDT6, NUP62, NUP88, NUS1, OCLN, ODC1, OGA, OGG1, OLAH, OLFML2A, OLFML2B, OLFML3, OLR1, OPRK1, OPRL1, OSBPL7, OTC, OVCH1, OVGP1, OXER1, OXGR1, OXTR, P2RY1, P2RY11, P2RY12, P2RY13, P2RY14, P2RY4, P3H1, P4HA2, PAM, PAM16, PANX1, PANX2, PAPOLB, PAPOLG, PAPPA, PAPSS1, PARP1, PAX5, PCCA, PCDH12, PCK1, PCMT1, PCMTD2, PCNA, PCOLCE, PCSK1, PCSK2, PCSK4, PCSK5, PCSK7, PCSK9, PCYT1A, PCYT1B, PDCD2, PDCD5, PDCD7, PDE2A, PDE3A, PDE3B, PDE4A, PDE5A, PDGFRB, PDGFRL, PDLIM3, PDX1, PDXK, PDYN, PDZK1IP1, PECAM1, PECR, PELP1, PENK, PFAS, PFKFB1, PFKFB4, PFKM, PGA5, PGAM1, PGD, PGP, PGR, PHEX, PHGDH, PHLDA2, PHOSPHO1, PI4K2A, PI4KB, PIAS3, PICALM, PIK3CA, PIK3CB, PIK3CD, PIK3CG, PIK3R1, PILRA, PIM1, PIR, PKD1, PKIA, PKLR, PKM, PKP3, PLA2G1B, PLA2G7, PLAT, PLAU, PLAUR, PLB1, PLCD1, PLG, PLIN1, PLN, PLP2, PLPBP, PLPPR2, PLXDC2, PLXND1, PMAIP1, PMPCA, PMPCB, PMS2, PNKP, PNLIP, PNOC, PNPLA5, POC1B-GALNT4, POLD1, POLG, POLM, POLR2B, POMC, PON1, POR, POTEE, POTEI, POTEJ, PPARA, PPARD, PPARG, PPARGC1A, PPBP, PPFIBP1, PPIF, PPM1A, PPOX, PPP1R13B, PPP1R14A, PPP1R15A, PPP1R1A, PPP1R1B, PPP2CA, PPP2R5A, PPP3CA, PPP5C, PPY, PRDM5, PRDX2, PRDX3, PRDX5, PRDX6, PRIM1, PRKAA1, PRKAA2, PRKAB1, PRKACA, PRKACB, PRKACG, PRKAG2, PRKCA, PRKCB, PRKCD, PRKCE, PRKD1, PRKDC, PRKG1, PRKG2, PRKN, PRKX, PRL, PRMT6, PROC, PRODH, PRODH2, PROZ, PRP4K, PRRT2, PRSS1, PRSS12, PRSS21, PRSS22, PRSS27, PRSS3, PRSS33, PRSS36, PRSS37, PRSS38, PRSS48, PRSS50, PRSS53, PRSS54, PRSS55, PRSS57, PRSS58, PRSS8, PRTN3, PSEN2, PSMD3, PSMG1, PTEN, PTGDR2, PTGER1, PTGER3, PTGES, PTGES3, PTGFR, PTGR1, PTGS1, PTGS2, PTK2, PTN, PTPN1, PTPN11, PTPN13, PTPRA, PTPRG, PTPRN2, PUM2, PYGO1, PYROXD2, PYY, RAB40C, RAB7A, RAC1, RAC3, RAD51B, RAD9A, RAD9B, RAF1, RAPGEF3, RARA, RASA1, RASA2, RASGRP1, RASSF1, RB1, RBBP7, RBKS, RBM10, RBP2, RBPJ, RCAN1, RCL1, RDH10, RDH11, RDH12, RDH13, RDH14, RDH8, RELA, RELN, REN, REPS1, REV1, REXO2, RFK, RGS12, RGS13, RGS14, RGS18, RGS21, RGS5, RGS6, RGS8, RHO, RHOA, RHOB, RHOC, RICTOR, RIMKLB, RIOX1, RIPK3, RIPOR2, RNASE1, RNF112, RNF144A, RNF4, RNFT2, RNH1, ROM1, ROS1, RPA1, RPS6, RRM2, RRM2B, RSAD2, RSPO1, RSPO3, RSPO4, RTEL1, RTL10, RUNX1T1, RUNX2, RXFP3, RXFP4, RXRA, RXRG, S100A12, S1PR1, S1PR2, S1PR3, S1PR4, S1PR5, SAMD7, SAT1, SCARB1, SCD, SCN11A, SCN3A, SCN5A, SCN8A, SCN9A, SCNN1A, SCNN1B, SCNN1D, SCNN1G, SDC3, SDF2L1, SDHA, SDHB, SDR16C5, SEC11A, SEL1L3, SELE, SELP, SEMA3A, SEMA3C, SEMA3D, SEMA3E, SEMA3F, SEMA3G, SEMA4A, SEMA4B, SEMA4C, SEMA4D, SEMA4F, SEMA4G, SEMA5A, SEMA5B, SEMA6A, SEMA6C, SEMA6D, SEMA7A, SERPINA1, SERPINA10, SERPINA3, SERPINA5, SERPINC1, SERPIND1, SERPINE1, SERPINF1, SERTAD3, SERTAD4, SESN1, SESN2, SFRP1, SFRP2, SFRP4, SFRP5, SFTPB, SGCD, SH2D1A, SH3BGRL, SH3RF3, SHB, SI, SIK2, SIRT2, SIRT3, SIRT7, SLA2, SLAMF1, SLC12A1, SLC12A2, SLC12A3, SLC12A5, SLC12A7, SLC12A8, SLC12A9, SLC13A1, SLC13A2, SLC13A3, SLC13A4, SLC13A5, SLC16A1, SLC16A10, SLC16A11, SLC16A12, SLC16A5, SLC16A6, SLC16A8, SLC16A9, SLC17A3, SLC17A5, SLC17A7, SLC18A3, SLC22A1, SLC22A10, SLC22A11, SLC22A12, SLC22A2, SLC22A24, SLC22A25, SLC22A5, SLC22A6, SLC22A7, SLC22A8, SLC22A9, SLC25A10, SLC25A11, SLC25A15, SLC26A7, SLC28A1, SLC2A1, SLC2A11, SLC2A14, SLC2A2, SLC2A3, SLC2A4, SLC2A5, SLC2A7, SLC2A9, SLC33A1, SLC33A2, SLC35D2, SLC35G3, SLC39A6, SLC39A9, SLC3A1, SLC41A3, SLC44A2, SLC44A3, SLC44A5, SLC4A1, SLC5A10, SLC5A12, SLC5A4, SLC5A5, SLC5A6, SLC5A7, SLC5A8, SLC6A1, SLC6A11, SLC6A12, SLC6A13, SLC6A15, SLC6A16, SLC6A17, SLC6A18, SLC6A19, SLC6A2, SLC6A20, SLC6A3, SLC6A4, SLC6A5, SLC6A7, SLC6A8, SLC6A9, SLC7A10, SLC7A11, SLC7A13, SLC7A14, SLC7A3, SLC7A6, SLC7A7, SLC8B1, SLC9A1, SLC9B1, SLCO1B1, SLFN11, SLPI, SMAD2, SMAD4, SMAD7, SMC1A, SMO, SMS, SNAI2, SNX18, SNX24, SNX5, SOAT1, SOD1, SOD3, SOX17, SP1, SP140L, SPAG6, SPANXD, SPARC, SPATA13, SPEN, SPHK1, SPI1, SPNS1, SPNS2, SPNS3, SPOCK3, SPP1, SPR, SPRY1, SPSB3, SQSTM1, SRC, SREBF1, SREBF2, SRGAP3, SRPK1, SRXN1, SST, SSTR1, SSTR2, SSTR4, SSTR5, ST13, ST14, STAB2, STAR, STARD4, STAT1, STAT3, STAT4, STAT6, STAU1, STAU2, STK24, STK25, STRADA, STX16, SUCNR1, SUFU, SULT1E1, SURF1, SV2B, SYK, TAF9, TAOK3, TAS2R1, TAS2R10, TAS2R13, TAS2R16, TAS2R19, TAS2R20, TAS2R3, TAS2R30, TAS2R31, TAS2R38, TAS2R39, TAS2R4, TAS2R40, TAS2R41, TAS2R42, TAS2R43, TAS2R46, TAS2R5, TAS2R50, TAS2R60, TAS2R7, TAS2R8, TAS2R9, TATDN1, TATDN3, TBC1D2, TBC1D5, TBX2, TBXA2R, TBXAS1, TCF12, TCF7L2, TEP1, TF, TFAM, TFAP2C, TFB1M, TFEB, TFF1, TFRC, TGFA, TGFB1, TGFB2, TGFB3, TGFBR1, TGFBR2, TGM2, TGM3, TGM5, THBD, THNSL2, THTPA, TIMP1, TINF2, TJP2, TLR2, TLR4, TLR9, TM4SF5, TMIGD3, TMPO, TMPRSS11A, TMPRSS11B, TMPRSS11D, TMPRSS11E, TMPRSS11F, TMPRSS12, TMPRSS13, TMPRSS15, TMPRSS2, TMPRSS3, TMPRSS4, TMPRSS5, TMPRSS6, TMPRSS7, TMPRSS9, TNF, TNFAIP3, TNFRSF10A, TNFRSF10B, TNFRSF10D, TNFRSF1A, TNFSF10, TNFSF13B, TNFSF15, TNIP1, TNMD, TNNT2, TNS1, TOP1, TOP1MT, TOP2A, TOP2B, TOP3A, TOP3B, TP53, TP73, TPI1, TPP2, TPSAB1, TPSD1, TPSG1, TPT1, TRABD2A, TRAF1, TRAF2, TRAK2, TREH, TREM2, TRIB3, TRIM58, TRIM66, TRIM69, TRIML2, TRMT5, TRNT1, TRPA1, TRPC1, TRPC3, TRPC6, TRPC7, TRPM1, TRPM2, TRPM8, TRPV1, TRPV3, TRPV4, TSHR, TSN, TSPAN12, TTN, TXN2, TXNIP, TXNRD1, TXNRD2, TYR, TYROBP, TYRP1, TYW1, UBA6, UBE3C, UBE4A, UCHL1, UCP2, UCP3, UGT1A6, UHRF1, ULBP1, ULBP2, ULBP3, ULK1, UMPS, UPK1A, UQCRB, UQCRC1, UQCRC2, UQCRFS1, UQCRQ, USP10, USP15, USP32, UST, UTRN, VAMP5, VAPA, VASP, VAV1, VCAM1, VCP, VEGFA, VIM, VPS13B, VSIG4, WAS, WDR36, WDR74, WDTC1, WNK2, WNT10A, WNT11, WNT2, WT1, WWP2, XBP1, XDH, XIAP, XRCC2, XRCC3, XRCC6, YARS1, YWHAB, YWHAH, ZBTB17, ZCCHC7, ZDHHC21, ZEB1, ZFAND2A, ZMYM3, ZNF442, ZP3, ZSWIM6

Column: 41598_2025_910_MOESM2_ESM.xlsx-Additional_file_2_Relationships-Unnamed_13
Genes (374): ABAT, ABCC2, ABCG2, ABHD15, ABI1, ACACA, ACADM, ACE, ACE2, ACHE, ACOT11, ACOT12, ACOX1, ACP3, ADCYAP1, ADH1A, ADRA1A, ADRA2A, ADRA2B, ADRB1, ADRB2, AHCY, AHCYL1, AHR, AKR1B1, AKR1C1, AKR1C3, ALAD, ALAS1, ALAS2, ALDH2, ALOX5, ALPI, ALPL, ALPP, AMD1, AMT, AMY2A, ARF1, ARF4, ARNT2, ASL, AZIN1, BCHE, BCL2, BCL2L1, BDNF, BIRC5, BMAL1, BMAL2, BMP4, CA2, CACNA1S, CAD, CASP1, CASP3, CASP8, CASP9, CAT, CAV1, CCK, CCL2, CCNA2, CD40, CD40LG, CD80, CD86, CDC25B, CDK2, CDKN1A, CES1, CES2, CETP, CHRM1, CHRM3, CHRNA2, CHUK, CLDN4, CMBL, CNN3, COL1A1, COL3A1, CPA1, CPB1, CPB2, CRP, CRYZ, CTNNB1, CTRB1, CTRB2, CTSD, CXCL10, CXCL8, CYP1A1, CYP1A2, CYP1B1, CYP2A6, CYP3A4, DCXR, DDAH1, DECR1, DMPK, DNPEP, DUOX2, ECE1, ECI1, EDN1, EGF, EGFR, EGLN1, EHHADH, EIF6, ENOX2, ENPEP, ENPP2, ENPP4, ENPP6, ENPP7, EPHX1, ERBB2, ESR1, ESR2, F13A1, F3, F7, FASN, FCER2, FOS, G6PD, GABRA1, GABRB3, GALE, GALT, GAPDH, GATM, GCG, GCH1, GCLC, GDPD1, GDPD2, GDPD4, GDPD5, GGT5, GJA1, GLB1, GLP1R, GLS2, GLUL, GLYAT, GLYATL1, GNMT, GPCPD1, GPER1, GPHN, GPT, GRIA2, GRIN1, GRIN3A, GSK3B, GSR, GSTA1, GSTA2, GSTA5, GSTM1, GSTM2, GSTM4, GSTP1, GUSB, HADHB, HAS2, HDC, HDHD2, HDHD5, HIF1A, HK2, HMGCR, HMOX1, HS3ST3A1, HSF1, HSPA5, HSPB1, HTR3A, ICAM1, IFNB1, IFNG, IGF1, IGF1R, IGF2, IGF2R, IGFBP3, IKBKB, IL10, IL10RA, IL13, IL1A, IL1B, IL2, IL21, IL21R, IL2RG, IL4, IL5, IL6, INS, INSIG1, INSR, IRF1, IRF3, IRS1, ISYNA1, IVL, JUN, KDR, LCT, LGSN, LPL, LTA4H, LTF, LYZ, MAOA, MAOB, MAP1B, MAP2, MAPK1, MAPK10, MAPK12, MAPK13, MAPK14, MAPK8, MAPK8IP1, MARS2, ME1, MGAM, MGST1, MMP1, MMP2, MMP3, MMP8, MMP9, MPO, MTRR, MUC1, MYC, NCF1, NCOA1, NCOA2, NDOR1, NDUFS1, NDUFS8, NFKBIA, NFS1, NGF, NOS1, NOS2, NOS3, NOX1, NOX3, NPEPPS, NQO1, NQO2, NR1H4, NR1I2, NR1I3, NR3C1, NR3C2, NTRK2, NUDT10, NUDT6, ODC1, OLAH, OTC, P3H1, P4HA2, PAM, PCCA, PCDH12, PDE2A, PDE3A, PDE3B, PDE4A, PDE5A, PFAS, PFKFB4, PGA5, PGD, PGR, PKIA, PKLR, PLA2G1B, PLA2G7, PLAT, PLAU, PLAUR, PLB1, PLCD1, PLG, PON1, POR, PPARA, PPARD, PPARG, PPOX, PPP3CA, PRDX2, PRDX5, PRKCA, PRKCB, PRL, PRSS1, PSMG1, PTEN, PTGER3, PTGS1, PTGS2, PYROXD2, PYY, RB1, RBKS, RBP2, RDH11, RDH13, RELA, REN, RHO, RHOA, RIOX1, RPA1, RUNX2, RXRA, SCN5A, SELE, SELP, SERPINA1, SERPINC1, SERPINE1, SI, SLC25A15, SLC2A2, SLC6A2, SLC6A3, SLC6A4, SOAT1, SOD1, SPR, SRC, SREBF1, SULT1E1, TGFB1, TGFB2, TGFB3, THBD, TLR2, TLR4, TNF, TNFRSF10B, TNFRSF1A, TOP1, TOP2A, TOP2B, TOP3A, TOP3B, TP53, TPI1, TREH, TRPV1, TRPV3, TRPV4, TXNRD1, TYR, TYRP1, UCHL1, VCAM1, VEGFA, XDH

Column: 41598_2025_910_MOESM2_ESM.xlsx-Additional_file_2_Relationships-Unnamed_18
Genes (372): ABAT, ABCC2, ABCG2, ABHD15, ABI1, ACACA, ACADM, ACE, ACE2, ACHE, ACOT11, ACOT12, ACOX1, ACP3, ADCYAP1, ADH1A, ADRA1A, ADRA2A, ADRA2B, ADRB1, ADRB2, AHCY, AHCYL1, AHR, AKR1B1, AKR1C1, AKR1C3, ALAD, ALAS1, ALAS2, ALDH2, ALOX5, ALPI, ALPL, ALPP, AMD1, AMT, AMY2A, ARF1, ARF4, ARNT2, ASL, AZIN1, BCHE, BCL2, BCL2L1, BDNF, BIRC5, BMAL1, BMAL2, BMP4, CA2, CACNA1S, CAD, CASP1, CASP3, CASP8, CASP9, CAT, CAV1, CCK, CCL2, CCNA2, CD40, CD40LG, CD80, CD86, CDC25B, CDK2, CDKN1A, CES1, CES2, CETP, CHRM1, CHRM3, CHRNA2, CHUK, CLDN4, CMBL, CNN3, COL1A1, COL3A1, CPA1, CPB1, CPB2, CRP, CRYZ, CTNNB1, CTRB1, CTRB2, CTSD, CXCL10, CXCL8, CYP1A1, CYP1A2, CYP1B1, CYP2A6, CYP3A4, DCXR, DDAH1, DECR1, DMPK, DNPEP, DUOX2, ECE1, EDN1, EGF, EGFR, EGLN1, EHHADH, EIF6, ENOX2, ENPEP, ENPP2, ENPP4, ENPP6, ENPP7, EPHX1, ERBB2, ESR1, ESR2, F13A1, F3, F7, FASN, FCER2, FOS, G6PD, GABRA1, GABRB3, GALE, GALT, GAPDH, GATM, GCG, GCH1, GCLC, GDPD1, GDPD2, GDPD4, GDPD5, GGT5, GJA1, GLB1, GLP1R, GLS2, GLUL, GLYAT, GLYATL1, GNMT, GPCPD1, GPER1, GPHN, GPT, GRIA2, GRIN1, GRIN3A, GSK3B, GSR, GSTA1, GSTA2, GSTA5, GSTM1, GSTM2, GSTM4, GSTP1, GUSB, HADHB, HAS2, HDC, HDHD2, HDHD5, HIF1A, HK2, HMGCR, HMOX1, HS3ST3A1, HSF1, HSPA5, HSPB1, HTR3A, ICAM1, IFNB1, IFNG, IGF1, IGF1R, IGF2, IGF2R, IGFBP3, IKBKB, IL10, IL10RA, IL13, IL1A, IL1B, IL2, IL21, IL21R, IL2RG, IL4, IL5, IL6, INS, INSIG1, INSR, IRF1, IRF3, IRS1, ISYNA1, IVL, JUN, KDR, LCT, LGSN, LPL, LTA4H, LTF, LYZ, MAOA, MAOB, MAP1B, MAP2, MAPK1, MAPK10, MAPK12, MAPK13, MAPK14, MAPK8, MAPK8IP1, MARS2, ME1, MGAM, MGST1, MMP1, MMP2, MMP3, MMP8, MMP9, MPO, MTRR, MUC1, MYC, NCF1, NCOA1, NCOA2, NDOR1, NDUFS1, NDUFS8, NFKBIA, NFS1, NGF, NOS1, NOS2, NOS3, NOX1, NOX3, NPEPPS, NQO1, NQO2, NR1H4, NR1I2, NR1I3, NR3C1, NR3C2, NTRK2, NUDT10, NUDT6, ODC1, OLAH, OTC, P3H1, P4HA2, PAM, PCCA, PCDH12, PDE2A, PDE3A, PDE3B, PDE4A, PDE5A, PFAS, PFKFB4, PGA5, PGD, PGR, PKIA, PKLR, PLA2G1B, PLA2G7, PLAT, PLAU, PLAUR, PLB1, PLCD1, PLG, PON1, POR, PPARA, PPARD, PPARG, PPOX, PPP3CA, PRDX2, PRDX5, PRKCA, PRKCB, PRL, PRSS1, PSMG1, PTEN, PTGER3, PTGS1, PTGS2, PYROXD2, PYY, RB1, RBKS, RBP2, RDH11, RDH13, RELA, REN, RHO, RHOA, RPA1, RUNX2, RXRA, SCN5A, SELE, SELP, SERPINA1, SERPINC1, SERPINE1, SI, SLC25A15, SLC2A2, SLC6A2, SLC6A3, SLC6A4, SOAT1, SOD1, SPR, SRC, SREBF1, SULT1E1, TGFB1, TGFB2, TGFB3, THBD, TLR2, TLR4, TNF, TNFRSF10B, TNFRSF1A, TOP1, TOP2A, TOP2B, TOP3A, TOP3B, TP53, TPI1, TREH, TRPV1, TRPV3, TRPV4, TXNRD1, TYR, TYRP1, UCHL1, VCAM1, VEGFA, XDH
